Paper: PMC11865590
Source: Rummagene, which extracts columns of genes from supplementary tables. Genes are given as human symbols even where the study used another organism, and not in the table's order.

Column: 41598_2025_91532_MOESM1_ESM.xlsx-378-DEG_GSE14905-Unnamed_1
Genes (378): ZNF331, LRATD1, YWHAZ, AAMDC, CCNT1, NELL2, PLVAP, ZNF395, PPARGC1A, AGFG1, ABCA9, CD59, TFPI, ITGBL1, PPP2R2C, EMP2, ANKRD40, ENC1, ATF2, BKGD, PRC1, FCHSD1, NUAK1, ADAMTS9, CRY2, NOTCH2NLA, MYO5B, AGPAT3, IGFBP5, BCL10, ZBTB16, KLHL28, SESN1, TMEM97, PECAM1, ITPRIP, SLC5A1, IL6ST, MARCHF6, SYNPO2L, DMD, SRGAP2B, SLC46A3, WASF2, ZDHHC2, LPGAT1, ZNF706, PLIN1, GPAM, ADIPOQ, IQGAP1, PPP1R1B, CD44, NFIA, RSPO3, SSPN, PSMA5, VIT, SLC2A3, GID8, TTBK2, WNT2B, ABHD2, CIDEC, TIGAR, CCDC80, ZNF320, GSTM3, CYCS, ARPC5L, SOX6, DIO2, AK2, KCTD15, RSBN1, LUZP1, SMC2, CREBL2, RAPGEF5, PLEKHA5, CYB5R2, SRGAP2, SMPD3, PTBP1, ATF7IP, ESYT3, TMEM123, CXCL9, LIFR, PRKAR1A, ACSL3, TNS4, EBF1, TCEAL9, CLMP, PFKFB3, SESTD1, SRD5A3, SEMA6A, ZDHHC21, SRSF7, JMY, TPPP, RORA, HNRNPD, UBE2D3, LPL, PALM2AKAP2, RSAD2, NEDD4L, LEPROTL1, CD24, ETF1, KREMEN1, ZCCHC24, TGIF1, AMPD3, CHRM3, U2SURP, HPGD, DLG5, FSCN1, TLE2, ZNF148, UBE2F, PMEPA1, ARF3, SORBS1, PUDP, GRIA2, IDH3A, ELOVL4, CLCN3, N4BP2L1, TGFBR2, PELI1, SLC26A2, ANKRD36B, LYRM2, BCL2L13, SCNN1A, ELOC, P4HA1, GM2A, MRC2, TIMP3, TRAK2, CREB1, UBE2W, PPP2R5C, MAF, SRGAP1, TET2, LRIG1, DAZAP2, RUFY3, CTSA, DIP2B, PIK3IP1, TPR, SLC25A5, RORC, SNX2, LTAP1, YWHAQ, VKORC1L1, LAMTOR5, DLC1, CD274, TRIM29, SDR42E1, ZC3HAV1, RALGPS2, TTC39B, MFHAS1, GPRC5A, NRG1, MYO6, TPM4, AMMECR1, IP6K2, PHLDB2, WDR33, DCTD, PCDH18, CEP350, QSOX1, MFSD6, ARID4B, ACP3, TMEM86A, RFC5, SFT2D2, FBXO45, SLC16A10, PREPL, NFAT5, CHI3L2, SYT17, MX1, SLCO3A1, ETV1, STS, CCT6A, RPS26, NUDT5, MCF2L, CARHSP1, PSMB8, SMAGP, CHL1, VSNL1, MRAS, MCC, ELF1, SH3KBP1, TBL1XR1, CLIC5, PRKRA, EIF4E2, GORASP2, GHR, SDHC, LPP, FADS2, NEGR1, GK, ITGA5, FLRT2, DENND1B, KPNB1, EIF1AX, CFLAR, ASH1L, RBFOX2, GREM1, ENPP2, PPIG, P4HB, RGMA, LSM3, EGR2, BLOC1S2, TRIM13, SART3, RBPMS, FAM107A, RBM39, ETV3, NDRG2, N4BP2L2, SEC22C, PDK3, MAPK1, TPGS2, CXCL1, RBM8A, ZMYND11, ATG12, PTEN, KLK11, VEGFC, CNTRL, KLHDC10, DCTN5, SNTB1, SLC26A9, ZNF397, ZBTB20, EMSY, ZNF14, CLDN10, ITSN1, LMAN2L, ZBTB10, ZNF207, LCN2, ACSBG1, CHMP4B, AMD1, HPS5, CDC14B, TENT5C, RALGDS, SERPINB12, RAB18, SOCS3, TLCD4, G2E3, RRM1, UBE2C, RAB30, DHRS1, SLC39A2, S100A7A, PRLR, SRSF2, PDGFD, C1orf115, SREK1IP1, BBIP1, RIF1, AFF1, TMEM167B, NCALD, IFI27, GALNT16, FAABTP, MED13L, NTRK2, ACP1, ARPC5, TENT5A, ACO1, ATG9B, HMGCS1, ATXN1, TPM1, SYAP1, NFATC3, NEDD9, IRF2BP2, RABEP1, PSMD12, BUB3, FAM107B, INTS6, NDE1, H1-10, SERBP1, NFIB, FZD4, MPZL2, PRKD3, PXMP4, ENSA, CAMK2D, COX8A, COBL, SEC62, WDR72, ATP5PB, MPZL3, OAS3, RAB10, NT5C3A, COL8A1, TCF4, ARHGEF7, RPS6KA3, TRIM35, CCNG2, CD47, KYNU, FKBP5, ZFP36L2, RYBP, PTGER3, CRIPT, PSMA4, KLF9, YWHAB, ABI2, NKTR, ATP2B4, CLN8, RIPOR3, SMAD5, CTSC, KIF13A, CDC42BPA, STK24, DCLK1, ATP1B1, NDUFB6, PDCD5, RAB11A, PARM1

Column: 41598_2025_91532_MOESM1_ESM.xlsx-227_down-regulated-sym
Genes (227): TTBK2, PFKFB3, RABEP1, SYT17, IGFBP5, TNS4, MED13L, CYCS, TRAK2, ARHGEF7, NEDD4L, NTRK2, AGPAT3, SEC62, TGIF1, PCDH18, RBM39, SMAD5, GRIA2, TPPP, CLMP, PHLDB2, INTS6, ASH1L, NDUFB6, LUZP1, RYBP, NEDD9, TMEM167B, DCLK1, SLC46A3, MAF, ACO1, COBL, EBF1, PPIG, CNTRL, RAB30, LIFR, TIMP3, PMEPA1, ZBTB20, CEP350, ENC1, CIDEC, WASF2, TENT5C, VEGFC, PECAM1, ZNF395, STK24, SRGAP2, ENPP2, ZNF148, ADIPOQ, G2E3, PRKAR1A, GPRC5A, ZBTB16, BBIP1, SRGAP2B, PLIN1, RAPGEF5, RORA, TPR, KIF13A, HPS5, SART3, PTEN, ANKRD40, ZBTB10, ZNF331, SLC25A5, SSPN, FAM107B, TRIM35, ABHD2, AGFG1, TMEM97, DMD, ZDHHC2, RORC, FZD4, ACSL3, NFIB, KLHL28, NFIA, TFPI, PIK3IP1, CDC42BPA, SORBS1, TLCD4, GHR, DLC1, LRIG1, ITPRIP, AFF1, ATG12, CREB1, PARM1, GPAM, DLG5, SESTD1, CCNT1, SLC2A3, NKTR, SRGAP1, BKGD, ATP2B4, LMAN2L, PRLR, N4BP2L2, H1-10, ZNF14, ADAMTS9, CDC14B, ATF7IP, VKORC1L1, RGMA, PDK3, ZFP36L2, C1orf115, MCF2L, EMSY, ZMYND11, PRKD3, CREBL2, KLF9, IL6ST, ABI2, FKBP5, RBPMS, TGFBR2, BCL10, FAM107A, LPP, COL8A1, PRKRA, TPM1, RBFOX2, TPM4, NRG1, ABCA9, MRAS, SOX6, WNT2B, IRF2BP2, ZNF320, SEMA6A, FLRT2, RIF1, UBE2W, EGR2, SRSF7, VIT, CCNG2, KLHDC10, NEGR1, PPARGC1A, LPL, GALNT16, KPNB1, NOTCH2NLA, LPGAT1, ARID4B, SOCS3, PELI1, RALGDS, NFAT5, ZCCHC24, SH3KBP1, PDGFD, MCC, ITSN1, RSBN1, ATF2, WDR72, PLEKHA5, PALM2AKAP2, SESN1, TLE2, ATXN1, ANKRD36B, GSTM3, SLCO3A1, ZNF397, ETV1, GREM1, RUFY3, WDR33, PREPL, ITGBL1, ELF1, IP6K2, PPP1R1B, TBL1XR1, SNTB1, CCDC80, NCALD, CAMK2D, NUAK1, CLDN10, ATP5PB, SLC26A2, CLIC5, CD59, MRC2, ETV3, TET2, PLVAP, YWHAB, P4HA1, CRY2, MARCHF6, N4BP2L1, FADS2, TCF4, NDE1, AAMDC, CHRM3, TENT5A, U2SURP, CHL1, ACSBG1, IQGAP1, ITGA5, RSPO3

Column: 41598_2025_91532_MOESM1_ESM.xlsx-151_up-regulated-sym
Genes (151): MX1, ENSA, ZNF207, NFATC3, COX8A, DAZAP2, MYO6, JMY, KYNU, KLK11, TTC39B, CXCL9, CRIPT, RAB18, PSMB8, TIGAR, CD24, DCTN5, SDR42E1, GID8, CFLAR, ZNF706, CD274, LTAP1, SRSF2, RSAD2, UBE2D3, CD44, SREK1IP1, YWHAQ, PDCD5, DHRS1, RBM8A, RFC5, KCTD15, DIO2, NELL2, VSNL1, SERBP1, TCEAL9, NUDT5, PXMP4, CD47, SFT2D2, LAMTOR5, HMGCS1, CTSA, SMPD3, MPZL3, FCHSD1, SLC39A2, RALGPS2, KREMEN1, QSOX1, PTGER3, AK2, SYAP1, PUDP, CARHSP1, S100A7A, MFHAS1, BUB3, ATP1B1, SNX2, SERPINB12, LRATD1, RAB10, AMMECR1, CHMP4B, PRC1, SLC5A1, RRM1, LEPROTL1, ACP1, SYNPO2L, BCL2L13, NT5C3A, EMP2, RIPOR3, CHI3L2, TRIM29, DCTD, HPGD, TRIM13, SCNN1A, SLC26A9, GK, ARPC5L, GORASP2, PSMA5, P4HB, PSMD12, MAPK1, SDHC, RAB11A, SLC16A10, CTSC, SMAGP, PTBP1, AMD1, IDH3A, CLCN3, CYB5R2, DENND1B, ELOVL4, YWHAZ, NDRG2, STS, DIP2B, ZDHHC21, AMPD3, EIF4E2, ARF3, SRD5A3, FBXO45, RPS26, CLN8, PPP2R5C, PPP2R2C, BLOC1S2, RPS6KA3, ATG9B, LSM3, UBE2F, ELOC, HNRNPD, EIF1AX, UBE2C, MFSD6, CCT6A, TPGS2, SMC2, IFI27, ACP3, TMEM123, PSMA4, ESYT3, TMEM86A, FAABTP, GM2A, ZC3HAV1, MYO5B, CXCL1, SEC22C, LCN2, FSCN1, ARPC5, MPZL2, ETF1, OAS3, LYRM2
